Paper: PMC12333054
Gene lists read by software from the paper's tables and supplementary files (Rummagene). Names were converted to human gene symbols, whatever the organism studied; row order is not kept.

Column: 12887_2025_Article_5953.nxml-Table_3-Gene
Genes (11): ABCG8, ACADVL, AGL, ALDOB, AP4M1, FKRP, GAA, GCDH, NDUFV1, PNPLA2, TANGO2
